Source: Rummagene, which extracts columns of genes from supplementary tables. Genes are given as human symbols even where the study used another organism, and not in the table's order.

Genes (5): CRY1, CREBBP, PER1, BMAL1, PER2
Column: life-15-01636.nxml-Table_1-Gene

Paper: PMC12565452
